Paper: PMC12123873
Source: Rummagene, which extracts columns of genes from supplementary tables. Genes are given as human symbols even where the study used another organism, and not in the table's order.

Column: 12943_2025_Article_2351.nxml-Table_1-Symbol
Genes (24): BATF2, CCR7, CD14, CD274, CD33, CD36, CD38, CD8A, CTLA4, CXCL12, GAPDH, GZMB, HAVCR2, IL2RB, IL7R, LAG3, MAPK8, MRC1, PECAM1, RGS2, TBX21, TCF7, VEGFA, VSIR

Column: 12943_2025_Article_2351.nxml-Table_2-Symbol
Genes (14): BATF2, CCR7, CD38, CD8A, CTLA4, CXCL13, GAPDH, HAVCR2, IL2RB, IL7R, LAG3, RGS2, TBX21, TCF7
